Paper: PMC10265985 (part 8 of 28)
Gene lists read by software from the paper's tables and supplementary files (Rummagene). Names were converted to human gene symbols, whatever the organism studied; row order is not kept.

Column: pnas.2300052120.sd01.xlsx-InhSST-GeneId
Caption: Dataset S01 (XLSX)  Click here for additional data file
Genes (319): FKBP4, ANKRD30BL, TSHZ1, MIB1, RAB3B, NALCN, SLC5A3, TMEM221, HMGB1, DYNC2I1, BID, PLD5, PRNP, CBFA2T2, DNAJA1, FXR1, CHORDC1, NKTR, TENM4, RAI1, LINGO2, CACYBP, HNRNPU, ZNF706, DERA, RBFOX3, HERC2, SEMA4D, KCNAB1, PCDH15, TPST2, ANKRD12, SNAP25, AHCTF1, NKAIN3, PARP8, HNRNPA2B1, ANK3, SLC38A1, PKD2, WNT2B, SRRM2, CWF19L2, PHF8, HSPA4L, RIN2, PNPLA7, MRTFB, AOPEP, TYW3, MECP2, RYBP, CAP2, PLCH1, CAMK2N2, ME1, SLCO3A1, NLGN4Y, FBXL14, TNRC6A, PKNOX2, GABRB3, GFM2, SPATS2L, HSPA6, MSH4, SCAPER, HSPA1B, CDH10, DNAAF9, GPHRB, FAM135B, NUDT4, UBE2D3, PAPOLA, POLR1C, HSPH1, RPS6KA2, USF3, GPBP1, SORCS1, HUNK, SYBU, MYEF2, CRB1, KIAA1217, NEK11, CHSY3, SPARCL1, ABTB2, SRRM1, LHFPL3, YWHAG, PTGES3, PRLR, TARBP1, HSPA4, LRRIQ1, TET3, GOLGA8B, PDXDC1, SEPTIN7, AGAP3, RUFY2, CCDC81, CRYAB, GFPT2, HSPB1, BEX3, SENP7, PROM1, CCDC59, EPN2, MOB4, ANP32A, PHF20L1, APTX, TENT4B, MAP1A, PPP2R2C, AIG1, PLPPR5, KIAA1328, ADCY2, JAK2, EXT1, ITGB5, PGAP1, PRKD1, PCM1, ADK, VSTM2A, IDS, PRKCB, ATP6V1C1, MYRFL, TMEM178B, LIMK2, DOCK10, CAST, FOS, RALY, SPOPL, ADGRL3, SNAP23, FAR2, TASOR2, DGKI, DOP1A, SLC44A5, JAM3, SLC7A5, TMEM132B, UBB, MSRB3, MAN2A1, ATXN10, SEZ6L, LRRK2, ANKRD36B, AHSA1, STIP1, SLC25A12, MAP2, DIPK2A, UPF3A, MTSS1, CAB39, BCL11A, KDM4C, ADAM32, HSPA8, AGFG1, ITSN2, ARL17B, MEF2C, GALNT13, DNM3, MAP1B, DHDH, ZNF536, ABCB1, CHIC2, DNAJB1, PTPRO, PPP3R1, FMR1, TAFA2, NGRN, C17orf67, POU2F2, DNAJA4, HERC4, PALM2AKAP2, HSP90AA1, PLEKHA6, MRTFA, HSPA1A, GALNT8, HSPD1, FBXL4, NKRF, MIA3, USPL1, AHNAK, TLE5, TNFSF13B, CCNG2, BEND4, OLFM2, HPSE2, MCTP1, ABHD3, NYAP2, SAMTOR, HIBCH, DIPK1A, CACNA1D, DNHD1, UBC, CDH9, PTCHD4, SRSF11, ATP2C1, LINC02798, SLC4A5, KTN1, KHDRBS1, MAPRE2, RNPC3, CNTNAP3B, GABRG1, SEPTIN11, AMOTL1, CACNA1E, MYRIP, WWOX, CAMK2D, RERE, SCN3A, PRICKLE2, SRP19, TBPL1, CMYA5, HSP90AB1, MOSMO, USP25, DCAF5, FRMD4A, SEMA6D, ATP6V0C, MYO6, RELCH, THSD7A, CERT1, MAP2K4, MIF, OPA1, MAPK8, FLT3, SESN3, PHKB, ANKRD11, HSPA9, OPCML, RNF185, STK32B, TAFA5, KCNJ6, ANKRD26, MORC4, OSBPL1A, DNAJB6, ITPK1, SCMH1, APP, ZDHHC14, CACNA1B, CNTN1, NAA50, DCAF7, JUND, UBE2F, STAT4, NOP58, B3GLCT, KDM5A, MRPS6, MARCHF1, SH3GL3, PHACTR3, HSPE1, ELOVL5, SUGT1, PNLDC1, TMC4, PTGER3, GLRA3, DIRAS2, GPR75-ASB3, KIF26B, CCSER2, GLCCI1, TANC2, STAU2, HOOK1, CERS6, TCP1, SMAD1, GNAL, COPA, GRID2, ZHX3, QKI, CACNA1A, SGSM1, PLCG2, SCUBE2, GIPC2

Column: pnas.2300052120.sd01.xlsx-InhSV2CI-GeneId; pnas.2300052120.sd07.xlsx-Inh-SV2C_I-GeneId
Caption: Dataset S01 (XLSX)  Click here for additional data file
Genes (447): PRNP, GIPC2, MBOAT7, SMARCA2, QKI, VAMP2, AGBL4, SMAD1, CSTF3, TRANK1, OPA1, SCN3A, CAST, SCUBE2, ESRRG, CEP164, TCP1, ATXN10, ANKRD36B, CLVS1, HSPA9, MAP1A, LUC7L, SEZ6L, ASAP1, HSPA4, SNX3, GPHRB, RYBP, SCMH1, GAS7, DHDH, SELENOW, ZNF516, MEF2C, ATP6V0C, SPATA7, ZNF608, MARCHF1, SGK1, P4HA2, TPT1, LUZP2, SRSF11, ACTB, MTCH1, CYP39A1, UPF3A, WDR82, CLU, UBE2D3, SPATS2L, SPTBN4, SNAP23, ASIC2, ENTPD3, CRACD, DCAF7, DGKI, TSHZ1, BEND4, MOB4, ST13, SGSM1, PRDM2, ELOVL5, COPA, CHLSN, HSP90AA1, SLC7A5, ACOT7, NUB1, PURB, CASK, CIT, CCPG1, DGKD, ECHDC2, IBTK, ITSN2, PNMA8A, NAA16, SMYD3, UCHL1, GOLGA8B, HIBCH, BACH1, HERC4, KANSL1, PRKD2, TANC2, RANGAP1, RNF185, SLC5A3, CNTN1, DNAJA4, SHISA9, SYN1, IGSF9B, INVS, NKAIN3, FTL, AHSA1, TET3, MBNL1, FAM228B, HSPH1, NUFIP2, ULK4, MIF, EPHA5, SUGT1, DYNC2I1, ATP5F1B, SNAP25, ATP2C1, GABRG3, STPG4, HPCAL1, SHROOM3, OSBPL3, KIF2A, ARHGAP5, SETD5, CYLD, CMYA5, HSPA6, DYNC2H1, PACS1, MCU, TRAF6, GOLIM4, SNX31, MYRFL, PLCG2, ST3GAL6, HIVEP2, IGSF11, EXT1, SCN8A, GDAP1, G3BP1, KIAA0408, TSPYL1, AP5M1, CCDC59, RPH3A, IDS, MSH4, WNK2, FERMT3, TBPL1, DYNC1I1, GNAS, SLC8B1, HTR1E, TNRC6A, ADGRL3, TRIO, SLCO3A1, OLFM2, XPO1, RAPGEF2, PNLDC1, CTDSPL, CRYAB, ITPK1, UBASH3B, TSPYL4, MRTFA, L3MBTL3, DHRS7B, CWF19L2, TNFSF13B, RELCH, ABHD18, NCOA2, BID, TMEM131, UBC, RERG, ANK3, ATP6V1C1, ZNF536, SNX8, ARHGAP32, MIB1, CACYBP, DENND2A, ZNF483, NOP58, PIGL, GABRG1, SYNPO2, RPS6KA2, HSPE1, KIRREL3, CCDC81, SNRNP70, ANKRD11, MARCHF6, CMIP, USPL1, ANKRD30BL, KLHL32, HSPA1B, ADCY2, KCTD8, ZNF706, UBE2E2, SNCA, UBE2H, HSPB8, GLRA3, DIPK1A, MORC4, NBAS, KLRD1, CADM2, LRRIQ1, PGAP1, NRIP1, SERINC1, KHDRBS1, PGK1, HNRNPA2B1, NALCN, DNAJA1, KTN1, NAA50, ELOVL2, BACE2, GAPDH, KCNH1, DOCK10, SNX29, SERINC5, NAP1L3, PID1, ATF2, NTRK3, CALM3, ADARB2, TLE5, CALM1, ATP8A2, TAFA5, ZDHHC11B, DNAJB6, SEPTIN7, DNM3, FAIM2, PLPPR1, IMMP2L, GRIK1, MICU2, RAB6B, AMPH, PRLR, FMR1, DCAF5, EIF4G3, MAP2, GABRB3, TARBP1, ITGB3BP, BACH2, PKNOX2, DERA, PNMA2, PURA, ZNF148, EFEMP1, GNAL, TRERF1, CPLANE1, PGM2L1, PUM3, UBL3, EPS8, HGSNAT, ABHD3, ABLIM2, KDM4C, APBA1, RIN2, AP2B1, NPHP1, ADAM32, MAPRE2, POU2F2, EIF1AX, PPP2R2C, ABCA10, C17orf67, ARHGEF12, PTGES3, TMEM132B, ZEB2, LINC02798, TNRC6C, ATR, JAM3, UBR2, ADK, C1orf21, KDM5A, STIP1, HSPA1A, BAG3, AHCTF1, TRAPPC9, PATJ, HPSE2, SORBS1, HPRT1, APP, CHORDC1, VAPA, PRKRIP1, TTC28, ELP4, MMP16, AHNAK, RBFOX3, TRPC1, CDR2, CAMK2D, SERPINE2, TCEAL9, GPBP1, BANP, HNRNPU, R3HDM2, PTPRN2, FOXN3, PDZD2, ANKRD26, RAP1GDS1, PRELID2, RAB3IP, ARID5B, CCT4, KCNQ2, MAP2K4, NUDC, MTSS1, RNPC3, PRKN, IL6ST, BICRAL, CALD1, KIF26B, DPYSL2, OSBPL1A, UBB, OXR1, MECP2, ARMCX5-GPRASP2, TENT4B, TSHZ3, CAB39, SRCIN1, SENP1, PEG3, IER5, GCNA, AGO3, SLC25A12, HSPA8, HSP90AB1, WWOX, SV2A, GRIA1, MORF4L2, PEG10, YWHAB, CLIP3, HMGB1, PAPOLA, AGAP3, PPP3R1, UBE2F, SPPL3, BNIP3L, SEPTIN6, DNAJB1, PRKD1, FBXL14, NEK11, GPHRA, LIMK2, KCNIP4, ME1, ICA1L, TUBB4A, COLGALT2, SAMTOR, ARHGEF7, AOPEP, HSPB1, NFAT5, DOP1A, METTL6, FXR1, SESN3, CELF4, TLN2, KCNJ6, TMC4, DNAAF9, ZNF83, MRTFB, PTPN6, ICA1, USF3, HSPA4L, PLPPR5, CLASP1, HSPD1, MRPS6, TFDP2, SRP19, NEB, NKTR, CERS6, ANKRD55, ADCY7, FKBP4, DPP6, MAK, KAZN, CCDC171, WSB1, PDS5B, GFM2, TRIM26, TFCP2, THSD7A, DNHD1, CAP2, RAI1, SLC4A5, H2AZ2, NKRF, YWHAG, ANKRD12

Column: pnas.2300052120.sd01.xlsx-InhVIP-GeneId; pnas.2300052120.sd07.xlsx-Inh-VIP-GeneId
Caption: Dataset S01 (XLSX)  Click here for additional data file
Genes (291): SESN3, SCMH1, DIPK1A, HNRNPU, LRFN2, OSBPL3, ATP2C1, MCU, TENT4B, MRPS6, GIPC2, RYBP, HUNK, AHNAK, ELOVL5, TET3, CCNI, PGAP1, HIKESHI, RELCH, MIF, ABCB1, MBOAT7, ADGRL3, MAP1B, CAMK4, GABRB3, TMEM132B, PUM3, LINC02798, KCNAB1, TSPYL1, CAMK2N1, PDE8B, SEPTIN3, PTGES3, CRB1, TSEN15, FAT1, OPCML, HSPA6, MARCHF1, ZNF83, CDH4, EEF1A1, SGSM1, NCOA2, PGM2L1, SEPTIN7, HSPA1A, OSBPL1A, KIAA1328, NOP58, DNAJB1, IDS, SORBS1, AGAP3, ACOT7, SLC6A1, CSTF3, ANKRD30BL, HSPB1, GPHRB, YWHAZ, ASIC2, NUCB1, NUFIP2, DTNA, FMR1, USPL1, XPO1, PNMA2, COPA, TRERF1, SNCB, GPR75-ASB3, CALM3, ADCY7, RAB6B, PAPOLA, SYNPO2, GNAL, SUGT1, NELL1, SRP19, DNAJB6, TLE5, MAP1A, PDS5B, MRTFA, PRLR, MAP2K4, KDM5A, GMFG, CTBP1, ATP6V0C, IGFBP5, ANKRD55, MGAT3, PRNP, HSPE1, SHISA9, AHCTF1, UBB, SEPTIN11, YWHAB, HPRT1, HMGB1, CRADD, EEF1A2, CERS6, SNCA, ST3GAL6, SDK2, NUDC, STIP1, PEG3, MMP16, CACYBP, ST13, HSPA1B, CYP39A1, VAPA, VGF, CCDC81, TYW3, APP, GCNA, TSPYL4, KCNJ6, SNX31, MSH4, UBC, TENM4, ACTB, ENO2, TMC4, BID, RAI1, ZNF536, BMERB1, DNAJA4, CALN1, RAB3IP, FAIM2, DNAJA1, EEF2, JAM3, PACRG, NEK11, OLFM2, CAMK2D, PURB, ATP5F1B, AHSA1, ME1, ATP6V1C1, CAMK2B, USF3, ADARB2, BACE2, ATXN1, BAG3, HSPD1, TNRC6A, VAMP2, POU2F2, GLRA3, MOB4, CCDC59, CERT1, TAFA5, DYNLL2, TAC3, KHDRBS1, C17orf67, OXR1, CALM1, ARHGAP5, CPLX2, DPYSL2, HSP90AB1, SAMTOR, NAP1L3, HSPA4L, SNAP23, HSPA9, ARMCX5-GPRASP2, FNDC3A, EFEMP1, SLC7A5, DERA, FAR2, GAS7, CACNA2D3, MIB1, NDRG4, TMEM178A, HSPA8, HNRNPA2B1, SMOC1, MORC4, CCDC171, PLEKHA6, SVEP1, NUDT3, SNAP25, P4HA1, DYNC2I1, ADAM32, HSPA4, KIAA0408, KCTD8, ARHGAP28, FBXL14, LIMK2, TAFA2, TBPL1, MRTFB, TASOR2, KIF13A, STPG4, BICC1, GPBP1, PACS1, CNTN1, ANKRD36B, PHF14, FKBP4, YWHAG, ELAVL3, EXT1, TUBA1B, PLPPR5, HSPH1, PARP8, NPAS3, CRYAB, SEZ6L, SYN1, ZNF608, TLN2, SLC5A3, NCKAP1, PURA, OIT3, RAP1GDS1, APPL2, ITGB3BP, PHF8, NKAIN3, EIF1AX, CAP2, RBFOX1, DNAJB4, GAPDH, DENND2A, FXR1, NETO2, PLCG2, QKI, CHORDC1, ZNF516, WWOX, MAP4K3, OAZ1, DOP1A, SLC4A5, HERC4, RPL37A, BEX3, AOPEP, ANK3, ABHD3, NAA50, SCN3A, CWF19L2, FOS, MAP2, LRRIQ1, SMAD1, NKTR, OPA1, GOLGA8B, HSP90AA1, SNX3, HIBCH, KTN1, DLC1, PALM2AKAP2, DCAF7

Column: pnas.2300052120.sd01.xlsx-Micro-GeneId
Caption: Dataset S01 (XLSX)  Click here for additional data file
Genes (1275): TPCN1, KIF26B, ELK3, DEDD2, SCFD2, MCM9, PKD2, ZNF33A, DEK, DCAF5, SUCLG2, CHD6, DTNB, TBXAS1, CNTRL, DENND6A, ZNG1A, C12orf75, ADK, FAR2, POU2F2, MORC3, CEP63, MTHFS, RPL38, ITM2B, SMAP2, CSNK1E, TOGARAM1, TPT1, MICOS10, ADAP2, RHEB, MAML3, SERGEF, CACNA1A, FTL, MAT2A, ZFP14, ZFHX3, IKBKB, LRRC23, COPA, TUBGCP3, XPA, PPP1R10, ARMH4, BLTP1, ECPAS, MGMT, ZBTB1, RPS9, GNA15, PLCL2, PTPRG, TACC3, NCKAP1L, STX8, GCNA, SLC12A7, FIP1L1, ATP8B1, GNB4, PGM5, MMP24OS, RPL35, CDKL3, SIGLEC10, AP1B1, CMKLR1, HSPA1A, DYNLL1, ARMCX5-GPRASP2, EPS15, TMEM65, TNRC18, TMTC2, DUSP10, TBC1D9, SHROOM3, RPL39, RPL13, INTS6, TCP1, DOP1B, EIF3H, GAL3ST4, ADRB2, SLC25A53, HSPA1L, METTL21A, KCNIP4, RREB1, PPP4R3A, UBB, GASK1B, ATP6V0A1, NUDT3, SNAP23, PTPRM, ITFG1, ATP5F1B, SLA, SIRT6, RNF4, USPL1, RAB11A, SDCBP, SAMTOR, SPATS2L, CCM2, KLHL28, ADA2, RGS19, TUBA1B, UBQLN1, SOD2, RTCB, COMMD10, MERTK, OSBPL3, RANGAP1, SMAD3, OTULIN, FAM177B, RPS5, IL4R, EVL, PPP3CC, IGSF21, LCP2, ABL1, MIB1, ARAP1, CD2AP, ABI1, SNX24, PLOD1, ATXN7L1, WDFY2, ARHGEF40, TRIM26, SYTL3, AFF4, CERS6, HAVCR2, RPS13, DGKE, GABARAP, CCDC7, KCNQ3, CEBPG, SLC9A9, BTG2, IMMP2L, HSP90AB1, SRGAP2B, JAK3, GPR75-ASB3, KATNAL2, HCLS1, GNPTAB, PAQR8, STON2, ATP5F1E, NEDD9, HIVEP3, SCAF4, NSL1, MTSS1, BHLHE41, SPPL3, LMF1, PIK3R2, CUL5, PACS2, MAP2, PNPLA6, HCK, ARID3A, HOMER3, MTUS1, DLEU7, ZZZ3, PIAS2, SETD5, WASF2, ZC3HAV1, ETNK1, DPYS, CLIC4, CA8, NACA, APP, RPL21, PRMT2, LONP2, GRID2, OR3A2, MYO18A, MSN, TLN2, SLC12A8, SLC8A1, ELAVL4, MS4A14, ITGB5, LIMS1, GUCY1A1, RGS12, ANKRD44, RBM26, KTN1, N4BP2L2, EIF2S2, PPP6R2, PTGS1, MAP2K6, PLAT, PRKD2, HSPA6, GIMAP8, ARMCX4, MARCHF3, HSPA8, CLEC9A, PPP1R18, FMNL2, MCTP1, BACH1, HERC1, PPID, TMC4, PFN1, KAT6B, PCED1B, MLLT10, WIPF3, A2M, NSD3, TLE5, PHYKPL, MAFG, LAP3, UBE2W, UBE2D3, TBCD, PRRG4, NRP1, CCNY, RAP1GAP2, KLHL5, JMJD1C, MKNK2, EIF5, RPL30, VPS13C, FRMD4B, RPS6, CLDN11, CCT4, ZNF706, ITGAM, PRKN, RPL18, PAPOLA, SPINDOC, HNRNPA2B1, RPL37A, CTSC, SORL1, PM20D2, PRPF40A, ST6GAL1, SMIM35, MBOAT7, LYPLA1, SOD1, PHLPP1, VPS35L, KDM5A, ATP6V1B2, FGGY, LPAR6, DUSP16, NGRN, SDK1, BAG3, RPS23, MTURN, SSH2, RPS29, ATP1B3, KAT6A, RPS19, AXL, GPBP1, KCNK13, CD83, HIPK1, C1orf162, CCT2, TOR1AIP2, YY1, RORA, ATP6V0C, MNDA, ANKHD1, CAMK2D, HSP90AA1, PMS1, RPL26, ATP7A, AKT3, LONRF3, DENND4C, RPS27A, TNFSF14, PCBP1, PTGDS, BCL6, RPS20, HLA-DMB, EML4, SLCO2B1, GALNT2, VMP1, CMYA5, NCOR2, IRF8, CHST15, NLRP3, PRKAG2, KBTBD12, SLC29A3, MBTPS1, GIMAP4, CSF3R, MAP2K1, LAT2, ADAM32, HSPA1B, EDA, CHLSN, MIF, BCAS3, MS4A7, TANC1, EPN2, SLC5A3, NOP58, ENGASE, MAP4K4, B3GLCT, MTCL2, ADAM10, CACNB4, RBMS1, SNCA, TMEM230, MKNK1, CALCOCO2, P2RY6, NEK11, DNAJC7, PFKFB3, ABHD3, CFAP74, ULK2, SCARB2, CLYBL, ZSWIM6, RABGEF1, TICAM2, PPARD, BIN1, PPP1R15A, YBX1, CHSY1, PILRA, MOB4, UBR2, CUEDC1, GNAS, SPIDR, MED12L, TYW3, COX6A1, RPL11, FEZ2, IBTK, SLC7A5, BCAT1, PHC2, RPS15, TENT5A, NEMF, ZC3H6, VSIG4, PIP4K2A, DNAJB2, AUH, GLCE, RCSD1, COA1, MED4, C3orf70, STIP1, ZNF846, TMED8, CRYAB, SAT1, ARMH3, WLS, OSBPL11, MGST3, SHPRH, GIPC2, ADCY7, NAMPT, LRRK1, SAMD4A, R3HDM2, EIF4G3, IRAK3, LPIN2, NAIP, GGNBP2, PIP5K1B, RCBTB2, KMT2E, SRSF7, SETBP1, MINDY2, MNAT1, NIPBL, STIM1, MYOF, PREX1, DOCK2, ACTB, SEPTIN7, LYN, CAPZB, GLIPR1, ANKRD36B, NFKB1, TTC28, RALY, SRP19, RAB27A, DAP, STK32B, RPL34, TMPRSS9, MRTFB, NKTR, HSBP1, RPS14, DSCAM, RPLP1, MAGT1, TRA2B, SCARB1, UTP23, PDE4B, BAZ1A, IFNGR1, IRF2, TBC1D1, DDX21, SLC49A4, XXYLT1, AKAP7, SCAI, HS3ST4, MCF2L2, SQSTM1, DENND11, ZBTB16, AFF3, RPL35A, TASOR, SPATA6, CCDC50, MORF4L2, SELPLG, IGF1, LILRB4, PARN, BRINP2, TBC1D16, TNRC6B, CPED1, FTH1, DPH6, INSYN2B, HSPA4, SFPQ, ST13, MFSD1, ADAM28, LPAR1, TUT7, RPS15A, NUFIP2, RAB5C, CACYBP, GLIS3, ZNF710, MAML2, CNOT2, PMEPA1, MCCC1, ENTPD1, HBP1, RPL8, ENSA, AGO4, PCNX1, AHCTF1, DNAJA4, ADGRG1, BRWD3, TUT4, HGSNAT, CLIP2, CYTH4, BNC2, ADGRG6, CGAS, DCAF7, STAU2, MAST3, GALNT10, STX6, NUCB1, PAG1, ANAPC16, PPARG, RUVBL2, TTC13, SLC25A13, FBH1, VPS36, RAB14, BAZ2A, GNG7, PKNOX1, KIF20B, VOPP1, NFIC, MSI2, NUDC, SEPTIN11, TXNIP, OPRM1, PTMA, SMG6, SLTM, FNBP4, LDLRAD4, CHST11, PRKCQ, LYST, DNAJB1, MYLK3, AK9, GGT7, ANKDD1B, LIMD1, FMN1, TNFRSF21, MYO1F, GAB3, TRAF6, SLC38A2, CSGALNACT1, SFMBT2, RNF130, ZNF708, KDM7A, MIGA1, RPL17, ST6GALNAC3, SERF2, SLC2A5, CARMIL1, GPC5, EI24, TSPYL2, ATP8B4, SLIT2, SORBS1, CCNH, CREG1, FCGR1A, IRAG2, COP1, TDRD3, SEC23IP, PTGES3, ANO10, MRPL18, ARHGAP17, ANKFY1, TACC1, YTHDC1, EXOC2, KCNIP1, APMAP, GCNT2, RASGEF1C, ZC3H11A, FNIP1, NECTIN3, SELENOW, RANBP3, FXR1, SEPTIN2, HEBP2, RBMS3, RPS18, CTSZ, DIPK1A, KMT5B, ETFA, CARD11, NSRP1, BIN2, AHSA1, GPHRB, SRGAP2, FCHSD2, ZBTB21, ABR, ZNF609, SEM1, ARHGAP12, SCLT1, INPP5D, DNAJB6, TOP1, DENND2B, IL18, NLGN4Y, NAV2, TAF7, EFCAB13, PALD1, RABGAP1L, NEK3, TRPM2, ZEB2, RSL24D1, NPAS3, ELOVL5, ARHGEF6, UBASH3B, SLBP, MIDEAS, FAM204A, NABP1, RNF185, OSBPL6, INTS6L, TAOK3, KLHL24, FOXP2, CTSB, REPS1, EIF2B3, LARGE1, CHD9, ANK3, LRIG1, CCDC144A, LCP1, RPL13A, HSPA4L, DLG1, MS4A6A, TNFRSF13C, DHRSX, FAM107B, CARD8, TNFSF13B, SELENOT, AGPAT4, KCTD12, NEK6, GPCPD1, SUMF1, DNM3, FEM1C, CPVL, P4HA1, RELCH, HECTD2, EEF1G, ZNF106, TMX2, ASTN1, CCT6A, MAP3K14, CWF19L2, SNX3, SMURF2, TASOR2, AOAH, DIP2A, ARSB, RNF13, ZNF800, APPL2, FBXW8, PIK3CD, RANBP9, RRBP1, RNF111, DNAJA1, RPL37, IREB2, SP140, EPC1, OXR1, HSPB1, ARHGAP5, LHFPL2, RAB21, ATP6V1C1, SHOC1, ZNF292, RNF213, EIF4A1, FOXN3, SLC25A12, NPC1, FRMD4A, HECA, ZNF652, APBB1IP, IKZF1, SPTLC2, JUN, MT3, CD4, TENT4A, SFMBT1, LIPC, BMI1, TBL1XR1, LRIF1, DNTTIP2, KHDRBS3, OOEP, GATM, TRAPPC10, GLUL, USP24, MRPS6, RPLP2, RNF150, LINC02798, KCNMA1, PGK1, NIBAN1, C1orf56, UBA52, AEBP2, TCEAL9, CSF2RA, PPP2CA, MLKL, PROX1, CREB3L2, SYK, NRIP1, ALPK3, PRNP, ZNF438, APBA1, MLH1, ATRN, DISC1, RUBCNL, RAD51B, OSTF1, PPP3R1, WAC, KANSL1L, VASH1, GPHRA, ARRB1, SSBP2, S100Z, SLC22A23, AHNAK, ATP2C1, ARHGAP25, TENT4B, SLC39A11, PICALM, PIK3C2B, CHORDC1, FAM149A, SGK1, CRLF3, ACTR3C, HIKESHI, SUSD6, TRAF2, SUGT1, LPP, KCNQ1, SIL1, FAU, DYRK1A, PRKRIP1, ZNF280D, CX3CR1, ARL8B, TRAPPC9, HINT1, HIVEP2, ZDHHC14, MED1, P2RY12, AUTS2, SWAP70, GRB2, UPF3A, ZNF254, VAPA, PARP8, MEF2C, RPS17, RBM14, RASA3, ETV6, LY86, TMCC1, RUNX2, DENND3, PLD1, RPL36, SERPINH1, RPS8, HERC4, LYVE1, TTC17, IRAK2, CFAP161, QKI, ATP9B, TMEM156, ATP5MG, MRC1, NR3C2, CTDSPL2, ALOX5, ANKAR, TMEM178B, ERICH1, YWHAG, SUFU, UBE2D2, CCDC194, ARHGAP32, CTTNBP2NL, DGLUCY, UBE2F, C17orf67, HSPA9, RASAL2, RBAK-RBAKDN, KDM2B, SLC7A8, HSPH1, SLC11A1, PLEKHA5, GPN1, TUBGCP2, YARS1, GSTM2, ARSG, RAPGEF2, TMEM131L, TGFA, G3BP1, MAP3K5, ZFAND5, RPL19, RIPK2, PTPRE, DISP1, LARP4, CDH23, PNPLA8, PLTP, EXT1, MAMDC2, RPL27A, CAST, FERMT3, RNLS, DOCK4, ITGAX, RPL41, UPF2, PHACTR1, SPNS2, BLNK, ANXA4, AIG1, HMGB1, ZBTB20, FKBP4, LGMN, MGAT1, NSD1, EML1, PAK1, ATP6V0B, USP53, EEF1A1, RSRC2, RPS2, PIK3R1, OTULINL, SRGAP2C, RPS27, PLVAP, WIPF1, ACSL4, ARHGAP6, DHDH, MILR1, CCT5, IARS1, ATXN10, LIMK2, SPOPL, RGS10, SKIL, CECR2, RGL1, RPL29, BICRAL, RPL32, VASP, GFM2, PNRC1, ILRUN, GAB2, HTRA1, HNRNPU, FGD2, DGKD, GCC2, PEA15, HAUS3, DELE1, LRPPRC, CASP5, SERPINB9, HSPD1, MARCHF6, TRIM13, PDE9A, BID, CCT8, IRF2BP2, TSEN15, PTPN18, MCU, NHLRC2, DOP1A, CCDC59, PPP2CB, RPL9, WASHC4, CPEB4, CACNB2, PDGFB, GPATCH2L, SNX29, CCDC81, DDX3Y, PBRM1, RAPGEF6, LUC7L2, CLK1, EEFSEC, TRAF3, AP4B1, MXD4, PTCHD4, HAUS2, TMEM163, TMEM243, CDC42SE1, RPL28, PSMA1, GPR34, EEPD1, TMEM176A, MMRN1, DENND1A, VSIR, GLS, TFEC, TSC22D2, CALM1, SPTLC3, CYSLTR1, NOTCH1, DNMT3A, SSH1, GSN, ZFP36L2, UBC, GRK2, EXOC6, HEATR5B, PACSIN2, WDFY3, ERMAP, WDFY4, SMG7, BABAM2, NEK10, BCAR3, COPG2, TAF15, IER5, PLCB2, FCGRT, ARHGAP20, CAMK1D, PER3, CCT3, DNAJB4, KIAA1328, GLDN, HSD17B12, CEP192, NUP42, FNDC3B, EDEM1, SGMS1, SESN3, KHDRBS1, CSF1R, PLA2G4A, PIK3R5, EDEM3, SLC39A12, TSHZ1, SET, TBC1D8, P2RX4, KLHL25, MPZL1, PNLDC1, RYBP, RIN2, PWWP3A, LSMEM1, TENT2, NOP56, CERT1, RIN3, SLC3A2, JUND, ARHGAP22, SEPTIN6, TMCC3, GMDS, IL6R, IDH1, KLF3, SARAF, AOPEP, HPRT1, MGST2, UBE2E2, TIAM1, RSRP1, FYB1, TYW1, HSPE1, SUMO2, ITGA9, WWOX, HIBCH, PDE4D, TTC7A, RPL10, SYNDIG1, FMR1, DYSF, PTAFR, SIPA1L1, NKRF, CCDC117, RPS28, MRTFA, ITPRID2, KCNMB1, PYGL, TBC1D22A, DIS3L2, GNG2, PARVG, MTREX, CHN2, SAMHD1, ANKUB1, PTPRJ, UBAC2, SLC66A2, NIN, ARHGAP24, CERK, PLA2G15, KIAA0319L, BANP, MAP7, USP9Y, RPL31, RESF1, RPL27, ABHD12, RPS24, CYLD, XPO1, CASP1, SPRED1, TRAF3IP3, KATNBL1, DOCK3, MYO6, ATG7, STK38L, CCNG2, CABLES1, CYFIP1, UBE2H, SBNO2, KLHL6, BLOC1S6, P3H2, FCGR2A, ZMYND8, TBC1D14, WNT5B, PPM1L, ZNF780B, CPM, JMJD6, MAN1C1, OAZ1, PCNX2, PRPF38B, NKIRAS2, MBNL2, NAA50, STAT3, EPSTI1, TET3, ZBTB7A, PPP2R5C, LPAR5, ZFAT, CLIC2, MORC4, RPL18A, ERBIN, ABCC4, MCL1, PARP4, RNF6, FBXL14, RNPC3, C9orf72, JAK2, CCL3, UBE2B, ANKRD13C, TANK, IFRD1, MAF, IGSF6, ZFAND2A, HMOX1, WDR26, SUSD3, ZNRF2, EIF1, ATP13A3, GRK3, MICU3, RPS6KA5, RPS3, PKDCC, DPYSL2, NUDT9, P2RY13, ARGLU1, NFAT5, TRIM22, TFCP2, NEDD4L, CTBP2, SPECC1L, ZNF83, MVB12B, MECP2, CLSTN1, STK40, DEPTOR, APBA2, AKAP10, SLC43A2, GDAP1, TMEM176B, PCBP2, RPRD2, SOX5, NCKAP5, RPS11, SMAD6, INPP4A, ICAM1, RPS6KA2, TIMM23B, HLA-DRB5, DOCK8, HDX, KLHL18, STK10, PRAM1, PRKACB, ARID1A, RBPJ, CMTM7, RAB3IP, ASB3, BMPR2, TBC1D4, CASP4, NAA16, SH2B3, HDAC9, MRC2, FKBP5, ATG5, PMVK, EMID1, TARS1, TNFRSF1B, NCK2, CHD1L, OGA, LRMDA, RECK, MTOR, GKAP1, ITGB3BP, NETO2, SKI, H2AC6, KIF2A, CCNL1

Column: pnas.2300052120.sd01.xlsx-MOL-GeneId; pnas.2300052120.sd07.xlsx-MOL-GeneId
Caption: Dataset S01 (XLSX)  Click here for additional data file
Genes (542): ITM2A, TECPR2, RNF220, ATP5F1B, KCNB2, HNRNPU, PCDH10, AHNAK, SOX6, CAP2, UST, COL11A1, SLC7A5, TCEAL7, ZBTB16, CCT6A, MYO1E, ARHGAP22, ATRNL1, KANK1, ELAPOR2, DSCAML1, ST3GAL6, SCRG1, ZFAND5, MRTFA, NALF1, PFN2, SGCD, NRXN1, AHSA1, CCDC50, TNR, PLPP4, PLAAT3, CALM3, BNIP3L, DAZAP2, ENOX2, ANK2, TRAK2, IL17RB, RPS28, EIF4G2, ITGA2, NAA50, GPNMB, CAMK2D, ADGRV1, ABCA8, SNX3, SLC38A2, PIP4K2A, ZNF83, ADGRB3, NUDC, TENT4B, JAKMIP3, ITGAV, ADCY8, VPS35L, HIBCH, KCTD7, BCL2, UBC, SNAP23, DYSF, BEX3, TFEB, DNAJC6, CERT1, GRIN2A, TTLL11, C17orf67, KIF19, LRP1, CHLSN, SEMA3B, DPP10, ERMN, PCDH7, NOL4, TRA2B, HMGB1, GRID1, FBXL14, MARCKS, FNIP1, RALGPS1, SH3TC2, PPP1CC, NTM, SLC25A5, PRKD1, CRADD, PSMA1, RETREG1, HTRA1, TSHZ1, SH3RF3, CRB1, BCAS1, MCU, TMEM108, KANSL1L, HAUS2, ATP1A1, CHST3, COP1, ADIPOR2, LTBP1, GAS7, TUBB2B, FAM13B, AFAP1L2, RUNX1T1, LRRC1, NUCKS1, OXR1, PMVK, CA2, ME1, SGCZ, SLC6A1, BACE2, MAML2, TBL1X, GLS, YY1, TRIO, KNOP1, KCNIP4, SERPINH1, CYCS, MARCKSL1, FAM110B, SYNDIG1, ZFAND2A, BICRAL, DNAJA4, KDM5A, CNTNAP2, STIP1, MRPS6, ARHGAP42, CHN2, SAMTOR, AOPEP, ATG2B, GOLGA7, DBNDD2, IER5, LHFPL3, JUN, GNAS, DSTN, RPL37A, MYO5A, LDB3, TENT5A, OSBPL6, MMP16, RPL32, ITPRID2, NOP56, OPA1, DNAJB1, KANSL1, HIVEP3, DLC1, ST13, BAG3, TMEM165, ARHGAP5, CDC14B, HNRNPK, FMR1, EPS8, DBI, EEF1A1, HSP90AA1, NSD3, PPP1R12B, RO60, EFHD1, INSR, LDHB, TMEM98, PMP2, RPL41, S100A1, SLC24A3, ZMYND8, BBS2, IRF2BP2, EIF5, SLC1A2, OLFM2, TCP1, DAPK2, HSPD1, RASGRF2, PRH1, CDK14, ACTG1, H3-3B, CUEDC1, GREB1, MAP1B, TSPYL2, CD22, L3MBTL4, DYNLL1, TMEM132C, XPO1, HSPA4L, ARL4A, KLHL25, TENT2, CPEB4, TCEAL9, CHST11, CERS6, CACYBP, HELZ, EVA1C, YWHAG, SEPTIN7, TLN2, ATP5F1E, MRPL18, RGCC, HSPH1, AFF4, HUNK, CCT5, SORCS2, RANGAP1, GPC5, PLPPR5, SAMD4A, SIRT2, DCC, CNP, ABI1, LUZP2, JUND, SQSTM1, CADM2, TCF7L2, TPCN1, PRNP, DIPK2A, FYN, ASPA, POLR2F, FXYD6, PLOD3, GNG12, EEF1G, SNX29, MAP2, CTNND2, PTPN13, P4HA1, OAZ1, SDK2, ATXN1, INVS, PTPRM, EEF2, ZUP1, PALM2AKAP2, SLC2A13, SETD5, CTNNA2, TMEM163, GATM, DOCK5, SLC5A3, PPM1H, MVB12B, MIB1, IKZF2, STMN1, HSPA4, SGK1, ARPP19, CSMD1, NASP, CWF19L2, PDE4DIP, RPL28, OTUD7A, HERC4, GREM1, SERF2, H3-3A, GIPC2, NKX2-2, CLMN, SOX8, FOS, ADAMTS18, SORCS1, FGF12, TUBB4A, FHIT, SLC13A3, CACNA1D, SRCIN1, FCHO1, PARD3, GREB1L, NRIP1, BHLHE41, PHACTR3, DNAJB4, ZNF652, LRP2, PROX1, CIT, CHORDC1, CALD1, GPR17, TPPP, GARNL3, SUGT1, KCNT2, GRID2, SFRP1, IGSF9B, PPP2R2A, HECW2, PPP1R15A, PIEZO2, NOP58, OLIG1, PGK1, CALM1, PPID, LPP, TLE4, SEPTIN2, HSP90AB1, BCAN, CCDC122, ERBIN, LRRTM4, PDGFD, KIAA0930, DNAJB6, MICU1, MYO1D, DSCAM, ABCG1, DIPK1A, MORF4L2, TRAPPC10, TUBA1B, UBL3, PRDX1, SLC5A11, DOCK9, SEPTIN4, DNER, TRAPPC9, RASSF4, CACNB2, VCAN, HSPA1B, UBE2B, NUDT9, FKBP5, SKIC8, QDPR, NCOA7, PCBP1, NACA, RORA, GPBP1, ZNF365, CRYAB, TAOK3, HSPA1A, KHDRBS2, PTMA, SEMA5A, USP31, ECPAS, GPI, PDE1A, ELOVL5, ARL17B, PLCB1, TANC1, TUT4, RBMS3, ZZZ3, CCT4, SELENOW, DPYD, PCDH9, MOB1B, SRP14, SPOCK1, ELMO1, TMPRSS9, TAF7, CYFIP2, GPHRB, TNS3, ARPP21, ZNF536, NRXN3, SLC4A8, ZNF804A, MTMR7, ATP2C1, BRINP3, CFL1, ASAP2, B3GLCT, SESN3, MPZL1, GABARAP, ZNF24, PNLDC1, SEL1L3, PAPOLA, CLK1, YWHAB, SCN3A, EPN2, PTGES3, NAA16, PHLDB1, HSPE1, PPP1CB, AGFG1, OSBPL3, NKRF, HSPA9, SPART, MTUS1, PRICKLE1, EPHA3, NUFIP2, STK32A, DPYSL2, PPDPF, USPL1, HSPB1, TPT1, UBB, YBX1, FHOD3, TM7SF3, BRD2, HIP1, SYNJ2, OSBP2, PEBP1, GYS1, NPAS3, ZNF516, EIF1, RAB14, RANBP17, CORO2B, GRAMD2B, ITGB3BP, SLC39A6, PRKN, FXR1, MOB4, ROBO2, BMPER, AHCTF1, RAP2A, SCD, COL9A1, RUVBL2, ABHD3, NRG3, GNAL, GLDN, PIK3C2B, C1orf21, SLC39A11, RSRC2, TP53TG5, ARHGAP23, FKBP4, SOD1, TUBA1A, SAT1, MDGA2, NUCB1, TMEFF1, DLGAP4, KAZN, DNMT3A, YTHDC1, FAM124A, PAPSS1, ARHGAP24, SOX4, ZNF106, MAP2K4, HSPA6, GALNT13, MAP1A, CD81, ASAP1, RAC1, DNAJA1, WWOX, PDXDC1, PGAP1, PLCG2, SELENOP, RPLP1, LARGE1, HSPA8, SORBS1, CALM2, PLCL1, TMPRSS5, RELCH, DAAM2, MIF, ATCAY, CHL1, OPCML, ZNF708, GNAO1, CNTN1, CTNNB1, SPTAN1, ATP6V1C1, ACTB

Column: pnas.2300052120.sd01.xlsx-NeuL4I-GeneId; pnas.2300052120.sd07.xlsx-Neu_L4_I-GeneId
Caption: Dataset S01 (XLSX)  Click here for additional data file
Genes (227): TMEFF2, MARCKS, HNRNPA2B1, CALM3, ZFAND5, ATXN7L3B, DNAJA1, UBA52, FEM1B, ATRNL1, MAP1LC3B, PFN2, CAMK2B, BEX3, HSPH1, CCNI, ATCAY, WSB2, YWHAB, PURA, TLE5, MARCHF6, CALM2, CDC50A, TENM2, COL11A1, GABRA1, PDP1, CLU, EIF4E, HSPA4L, PURB, ARPP19, PNMA2, SEPTIN7, RELCH, SERINC1, MOB4, EIF1AX, DNAJB1, PGM2L1, PTMA, PRKAR1A, EIF1, NFIX, ZBTB18, SBNO1, EGR1, BEX1, VAMP2, PLEKHB2, TOMM20, PNMA8B, UBC, NUCKS1, NAP1L3, H2AZ2, FKBP4, FMR1, HMGB1, CAP2, TPT1, GFOD1, EIF1B, ZBTB7A, SNAP25, CLSTN1, SEC62, KIAA0408, NUDT3, FRMD4A, RAC1, RNF11, EIF4A2, CFL1, ENOX1, ADNP2, AP2M1, NPTX1, KCNIP4, ROBO2, SLC38A1, NGRN, EEF1A2, YWHAH, MORF4L1, SLC17A7, BASP1, PCSK1N, NAP1L5, ARL17B, APC2, RAB22A, ARL15, ATP6V1G2, HYCC2, TMEM117, ANKRD12, UST, CNTN3, NUDC, HSPA1B, GABBR1, PLCG2, CRYAB, MT3, GABARAPL2, GABARAPL1, CHML, ATP6V1B2, SEPTIN3, AASDHPPT, HSPE1, DNAJB6, OGFRL1, MCTP1, KLF9, SYT11, SEZ6L2, SLITRK4, PJA2, FKBP8, YPEL3, SYT4, FTL, HNRNPU, JUND, VAPA, SYNGR1, CHORDC1, ATP1A1, DIRAS2, PEBP1, HSP90AB1, FGF14, HNRNPA3, SELENOW, CCNG2, TSPYL1, NRGN, HS6ST3, RAB6B, OAZ1, UQCRH, DYNLL2, NRG1, YWHAG, FAM217B, APP, FAIM2, KCNB2, TPPP, SATB1, OLFM1, ST13, PRKG1, BMERB1, MTDH, EID1, ZNF483, BSN, PHYHIP, KIF1A, SLC38A2, CHMP3, NDRG4, MTURN, PREPL, ST8SIA3, KANSL1, THY1, SKP1, VSNL1, ARL6IP5, HECW1, CREG2, HIPK1, BEX2, HSPA8, TAGLN3, ATP6V0C, HNRNPK, UBE2K, TUBA1B, CCND2, EXOSC6, H3-3B, SCG5, CALM1, HSPD1, SOD2, IDS, RGS4, MAP1B, PEG3, PRNP, BEX4, RIMS3, DPYSL2, RPL15, MTCH1, IRF2BP2, CACYBP, ACTG1, KIF5C, STMN1, LMO4, LRRK1, RPS28, CBX6, ANKRD30BL, INA, RPL18, PPP3R1, MOSMO, MIB1, SV2A, GABARAP, TSPAN7, PCNP, SCOC, CDH18, SERINC3, SLC12A5, ARL6IP1, HSP90AA1, LHFPL6

Column: pnas.2300052120.sd01.xlsx-NeuL4II-GeneId; pnas.2300052120.sd07.xlsx-Neu_L4_II-GeneId
Caption: Dataset S01 (XLSX)  Click here for additional data file
Genes (146): PCSK1, ARL4C, MAP1A, SATB1, FMR1, PIK3R1, BEX1, GRM1, MT3, SCOC, ATP6AP1, WDR82, ATP6V1B2, CELF4, ZBTB7A, MOB4, IDS, CAMK2N1, IPCEF1, MAGI1, CDK18, RAB6B, RNF11, NUDT3, SYT11, CCNI, PHYHIP, PJA2, PNMA8B, SLC24A2, ZNF483, NPTX1, CALM1, SEPTIN7, FAIM2, AASDHPPT, LHFPL6, MAP1B, PDP1, DYNLL2, PEG3, CLOCK, PTMA, TUBA1B, CALM3, NGRN, NRGN, TMOD2, PFN2, CALM2, KCNB2, CHRM3, UBE2V2, FAM217B, CDK5R1, FAT3, GAS7, PRKAG2, TSPYL1, LMO4, PRKAR1A, NCDN, CBX5, EIF1, SELENOW, VAMP2, SYT14, GDI1, ADAMTS16, ACTB, CREG2, KCNA2, EIF1AX, RUNDC3A, ZDHHC11B, MARCKS, JUND, ST8SIA3, PLCXD3, UQCRH, VGF, RIT2, PREPL, BTBD8, SESN3, REEP5, BEX3, SEPTIN3, SNCB, PAFAH1B2, TAFA2, KANSL1, CCK, PURA, HSP90AB1, CPNE4, CDC50A, EID1, NSF, PRNP, SLC38A1, ATP6V1C1, HSPA4L, EPB41L3, GALNTL6, TOMM20, RAC1, PLCG2, SEC62, SYNGR1, LRRTM4, ARLN, EXOSC6, STMN1, NUCKS1, RBFOX1, KCNH7, MARCHF6, PTGDS, TSPYL4, PEBP1, RGS4, ATP6V0C, SGTB, DNAJB6, ENO2, PURB, OLFM1, SCN1B, RCAN2, SOX5, CERT1, PRKCA, SERINC1, DIRAS1, ARL17B, RLIM, HSP90AA1, RAP2A, PNMA2, YWHAG, TMEM132D, SNAP25, EIF4A2, ATXN7L3B, RIMS3
